Paper: PMC6756219
Gene lists read by software from the paper's tables and supplementary files (Rummagene). Names were converted to human gene symbols, whatever the organism studied; row order is not kept.

Column: 41375_2019_438_MOESM5_ESM.xlsx-sg1-Supplemental_Table_7_Genes_differentially_expressed_in_ARID1A-deficient_NB4_cells_sg1
Caption: guide RNA (sgRNA) vector and knockout of ARID1A was induced using doxycycline (Dox) (Fig. **7**)  Supplementary Table 7
Genes (65): ABCA13, AFF1, AFF3, AHNAK, AIF1L, ANXA8L1, BMP2, CA2, CCR2, CD300LB, CD48, CD74, CD79A, CHI3L1, CILP2, COL27A1, CUX2, DEFA1B, DNMT3B, EFR3B, EPX, FBP1, GCNT2, GFI1B, GPR183, GRAMD1B, GRIK3, HDC, HLA-DRA, HTRA3, ICAM3, ITGA2B, ITGA3, JAG2, KCNH2, KLF4, KLHL4, MCUB, MMP14, MMP2, NOL4L, OGDHL, PAG1, PHLDA1, PLD4, PPP1R16B, PRG2, PRRT4, PTAFR, RAB3C, RIPOR2, S100A8, S100A9, SLC12A7, SLPI, SPARC, STRA6, STS, TASL, TGM3, TIE1, TNRC6B, TNS2, TSPAN2, WWC3

Column: 41375_2019_438_MOESM5_ESM.xlsx-sg1-Unnamed_1
Caption: guide RNA (sgRNA) vector and knockout of ARID1A was induced using doxycycline (Dox) (Fig. **7**)  Supplementary Table 7
Genes (64): ABCA13, AFF1, AFF3, AHNAK, AIF1L, BMP2, CA2, CCR2, CD300LB, CD48, CD74, CD79A, CHI3L1, CILP2, COL27A1, CUX2, DEFA1B, DNMT3B, EFR3B, EPX, FBP1, GCNT2, GFI1B, GPR183, GRAMD1B, GRIK3, HDC, HLA-DRA, HTRA3, ICAM3, ITGA2B, ITGA3, JAG2, KCNH2, KLF4, KLHL4, MCUB, MMP14, MMP2, NOL4L, OGDHL, PAG1, PHLDA1, PLD4, PPP1R16B, PRG2, PRRT4, PTAFR, RAB3C, RIPOR2, S100A8, S100A9, SLC12A7, SLPI, SPARC, STRA6, STS, TASL, TGM3, TIE1, TNRC6B, TNS2, TSPAN2, WWC3

Column: 41375_2019_438_MOESM5_ESM.xlsx-sg5-Supplemental_Table_7_Genes_differentially_expressed_in_ARID1A-deficient_NB4_cells_sg5
Caption: guide RNA (sgRNA) vector and knockout of ARID1A was induced using doxycycline (Dox) (Fig. **7**)  Supplementary Table 7
Genes (87): ACOX2, ADAM15, AFF3, AHDC1, ANXA8, ANXA8L1, ARL11, ASPHD2, BMP2, CACNA1E, CCL5, CCR2, CD300LB, CD48, CD74, CILP2, CLEC4D, COL27A1, CUX2, CXCR4, DAB2IP, DBN1, DEFA1B, DNMT3B, EGR1, EPX, EVA1B, FBP1, FURIN, GAPT, GHRL, GLIPR2, GPR183, GRAMD1B, GRIK3, HDC, HLA-DRA, HSPG2, HTRA3, ICAM3, IER2, IL32, ITGA2B, KCNH2, KLHL4, LIN28B, LOXHD1, MCAM, MMP14, MMP25, MMP9, MRC2, MS4A7, NFKBIE, NOL4L, NUDT7, OGDHL, PAG1, PIK3R3, PLD4, PPP1R16B, PRG2, PRRT4, PTAFR, PTPRU, RAB3C, RIPOR2, RNF175, RTN4RL2, S100A8, S100A9, SHANK1, SLA, SLC12A7, SLC1A3, SLPI, SPARC, STRA6, STS, TASL, TGIF2-RAB5IF, TGM3, TNFAIP3, UPP1, WNT7B, ZBTB46, ZNF791

Column: 41375_2019_438_MOESM5_ESM.xlsx-sg5-Unnamed_1
Caption: guide RNA (sgRNA) vector and knockout of ARID1A was induced using doxycycline (Dox) (Fig. **7**)  Supplementary Table 7
Genes (85): ACOX2, ADAM15, AFF3, AHDC1, ARL11, ASPHD2, BMP2, CACNA1E, CCR2, CD300LB, CD48, CD74, CILP2, CLEC4D, COL27A1, CRYBG1, CUX2, CXCR4, DAB2IP, DBN1, DEFA1B, DNMT3B, EGR1, EPX, EVA1B, FBP1, FURIN, GAPT, GHRL, GLIPR2, GPR183, GRAMD1B, GRIK3, HDC, HLA-DRA, HSPG2, HTRA3, ICAM3, IER2, IL32, ITGA2B, KCNH2, KLHL4, LIN28B, LOXHD1, MCAM, MMP14, MMP25, MMP9, MRC2, MS4A7, NFKBIE, NOL4L, NUDT7, OGDHL, PAG1, PIK3R3, PLD4, PPP1R16B, PRG2, PRRT4, PTAFR, PTPRU, RAB3C, RIPOR2, RNF175, RTN4RL2, S100A8, S100A9, SHANK1, SLA, SLC12A7, SLC1A3, SLPI, SPARC, STRA6, STS, TASL, TGIF2-RAB5IF, TGM3, TNFAIP3, UPP1, WNT7B, ZBTB46, ZNF791
